Paper: PMC3485163
Gene lists read by software from the paper's tables and supplementary files (Rummagene). Names were converted to human gene symbols, whatever the organism studied; row order is not kept.

Column: 1745-6150-7-21.nxml--Breast_gene_sets; 1745-6150-7-21.pdf-22-Breast
Caption: these by also using the standard Fisher single gene selection method (Tables 2 and **3**)  Invariant genes (between datasets) among common leading edge and Fisher-selected genes: UNC and BI data sets – see Informative Genes section for summary citations belowID4ANXA4CXCL9MYLKFBXL7
Genes (10): MAD2L1 GFUS CCNE2 CCNA2 SQLE E2F1 HLA-DRA CCNB2 BUB1B PSMA7

Column: 1745-6150-7-21.nxml--Ovarian_gene_sets; 1745-6150-7-21.pdf-22-Ovarian
Genes (10): ID4 DPYSL3 ANXA4 EDAR MYLK FBXL7 POLR1D CXCL9 BMPR2 ALDH5A1

Column: 1745-6150-7-21.nxml--Gene_symbol
Genes (5): ID4 FBXL7 CXCL9 MYLK ANXA4
